Gene lists read by software from the paper's tables and supplementary files (Rummagene). Names were converted to human gene symbols, whatever the organism studied; row order is not kept.

Genes (16): CDKL5, CXCR4, DNMT1, EMX1, EPHA3, EPHA8, FANCF, HBB, IL2RB, MSH2, PCSK9, PRNP, RNF2, RUNX1, SSB, VEGFA
Column: 41586_2024_7259_MOESM3_ESM.xlsx-Supplementary_Table_4-Unnamed_1

Genes (12): ATP1A1, CXCR4, DNMT1, EPHA8, FANCF, HBB, IL2RB, PRNP, RNF2, RUNX1, SSB, VEGFA
Column: 41586_2024_7259_MOESM3_ESM.xlsx-Supplementary_Table_8-Unnamed_1

Paper: PMC11023932
